Paper: PMC10343853
Source: Rummagene, which extracts columns of genes from supplementary tables. Genes are given as human symbols even where the study used another organism, and not in the table's order.

Column: molecules-28-05233.pdf-0-Formulation
Genes (8): ATP5PF, F10, F2, F3, F5, F7, F8, F9

Column: molecules-28-05233.pdf-1-Unnamed_0
Genes (11): ATP5PF, F10, F11, F12, F2, F3, F5, F7, F8, F9, MAMLD1
